Paper: PMC3408847 (part 2 of 3)
Source: Rummagene, which extracts columns of genes from supplementary tables. Genes are given as human symbols even where the study used another organism, and not in the table's order.

Column: NIHMS383718-supplement-6.xlsx-TAP_dataset-gene_symbol
Caption: viral-host co-complex associations involving 54 viral proteins and the products of 1,079 host proteins (**Supplementary Table 4**)
Genes (1072): ABCC4 FBXW7 EHMT1 RABAC1 BUB3 AKAP11 PCDH18 DDR2 VMP1 ZYX TRIM32 SDF4 ABAT STRN PPP2R1A GRAMD1A SLC22A17 CTNND1 ATRX MMP14 P4HB DIP2B INF2 CRYBG3 COPG2 TRAM1 PBX1 SYT11 TAPBP PNKD CLU ATAD1 CAV1 UFD1 MRC2 PJA2 PSMB1 SLC25A12 MYO9B ZW10 ATP2B1 FADS2 IPO9 DAXX PPP2CB SPARC RRBP1 TPP1 DOCK9 PSMA1 PTRH2 EPHB4 DGAT1 VPS29 TBXAS1 ITM2C RANGAP1 HMGA2 HSPBP1 GPRC5B SH3KBP1 TMCO1 TMPO DAD1 QPCTL PFKL SNAP23 ATP2C1 MYOF VAMP5 UBR5 SLC16A3 DTX3 TNFRSF10B FKBP9 PFN2 PSMA5 ITIH3 MAGED2 DYNC1H1 PALM AP2A2 NPC2 SHTN1 ZC3H18 HAX1 SDCBP SELENOK NDUFS1 MRPS12 ABCF1 RFT1 VTA1 ANO10 TAP2 TOR4A EFNB1 LRRC8A NEDD4 ARHGAP1 TM9SF3 ECE1 RER1 MTCH1 PFKP MON2 SLC2A1 WFS1 MARCKSL1 RAB5C RNF181 ARAF SRPRB LARP4 TMEM214 RNF11 TGFBI PSMB4 ERLEC1 SLC26A3 FADS1 LRRC14B DOCK7 AFG3L2 AIFM1 LMO7 KDSR PARP9 MTCH2 BSCL2 PPM1G GTF2F2 GALNT2 UGCG APOE RPS24 C5orf15 CUBN BABAM1 RBMS1 ANKRD30B CEP170 COL6A2 SMAD3 PDZD11 PTPN21 PDLIM5 PRKACB SRPK1 NECTIN2 SMC5 CNN1 VAPA IGFBP4 TMEM115 DERL1 OXTR NCOA3 RCN2 FZD6 UBASH3B S100A16 HPS6 SLC44A2 KPNB1 GRAMD2B DNAJB5 CYBRD1 TMEM126A TTC38 ADGRA2 WDCP ADNP PSMB8 PSMA2 PIGO REEP5 PGRMC2 UBL4A CCAR2 YEATS2 RANBP2 PRAF2 PSMC6 OBI1 CAND1 ICMT FAS RPL39 TFDP1 GPD2 ZHX2 STAT1 TNS3 ITSN1 ADAM10 AAK1 AP2A1 SVIP RETSAT SLC75A1 MAML1 PSMD7 ATP13A1 VPS11 SPATS2L PSME2 PSMD3 SPPL2B LAMTOR1 BAG3 SRRM1 GNG2 PPP2CA PPME1 CDK4 PRRC2C DPY19L1 GTF3C1 RUVBL2 SLC12A4 SARS2 GALNT1 ARL1 TOLLIP GLRB PKD2 RPS13 NDUFB1 PSMD4 CAPZB COX15 MCRIP1 MGST1 TMX3 TMEM181 PTDSS2 TMED10 ANK3 DNAH1 TBL2 CCPG1 STRN3 HDLBP AXL HSD17B12 ADCY9 TOR1AIP1 SYNGR1 TOR1AIP2 FKBP15 AP2S1 MTA2 MAP7D1 SLC30A9 SPRYD3 STEAP3 TGFBR2 PSMD1 CAVIN2 MARCKS ACBD3 PLPP6 FAF2 LPP PRKACA HTT MBOAT7 SEPTIN9 GET4 CAPN2 KANK2 DNAJC13 RSL1D1 PSEN2 CAPN1 SLC35A2 ARL6IP5 ABCD1 PPP1CA CTSB PIP4P2 RPS7 RHOT1 BACE2 NUP50 SLC16A4 PCDHGB5 AP2M1 CDK5 PPP2R2A PSMD8 RPL37A DNAJC16 SLC49A4 COL6A6 NSMCE4A DPM1 BAG4 ABCB7 PSMC4 SERINC1 XPO7 USP9X FOXK1 SRPRA BAG5 EGLN1 SIDT2 AKAP12 RNH1 SCFD1 PSMD6 PIGU DOCK11 ATXN2 UCHL5 MT-ATP6 RPL31 ICAM1 TIMM50 GNS ATP5F1C DNAJA1 S1PR3 STUB1 FNDC3B WNT5A GNPTAB PRPF39 DNAJA3 VPS35 FITM2 PROCR TMEM205 WLS PDE4DIP ZFPL1 PDIA3 DNAJB2 RSU1 ANKRD13A CHRM2 SEC61A1 PCOLCE RETREG3 SUN1 CNTNAP1 SRRM2 SLC3A2 DNAJB14 NPTN UBAC2 TNFRSF10D TSPYL1 SLC20A1 OSTC PHTF1 TRPM4 CTTNBP2NL RDH14 P3H1 ARHGAP35 SLC25A13 PXN EPHB2 CTSA MYLK RPS27 HSPB8 F2R E2F5 NAA16 ANKRD40 KCMF1 OSTM1 CBS RNFT1 PREB CNP SIK3 CREBBP CLCN7 LPCAT3 PLOD2 SORT1 RPL28 RDH11 ZER1 SMC6 CCDC77 SNX14 TRIM22 VPS39 NEDD4L KPNA3 PSMA6 ESYT2 MKRN1 PDXDC1 TAP1 CRIM1 BMS1 RNF126 GDAP1 RAB18 RPS5 PICK1 CSRP1 KPNA6 FILIP1L PTK7 ELAVL1 RETREG2 TMCO4 COPA SAMHD1 TSHZ3 NSMCE2 PPP4R2 PSMB7 PHB2 PRKAR1A CREB3L1 COPB1 SLC30A7 SERPINE2 TMEM158 NSD1 PIEZO1 ARV1 GLIPR2 VEZT TMEM87A CCND3 DPP7 VKORC1L1 LRTM3 SLC7A11 ADRM1 LLGL1 TACC1 STT3A PTPRF ATP5PO PEX19 PALLD SLC4A2 SLC35B2 SLF2 HCCS PIP4P1 PSMD12 ALG5 SLC35F6 GPR176 IWS1 ITCH STOML2 FOXF1 PSMD14 GJA1 UBR4 RABL3 MPZL1 TBXA2R CLCC1 APMAP TRPT1 MMS19 ELOB PSME4 AP3B1 CCT5 HERC2 GOLT1B SLC67A1 RPS27L BPTF PSMA4 BCKDK SLC1A5 ERBB2 UBAC1 DNAJC1 KPNA2 E2F3 ALG1 PSMD13 ATP2B4 LRRC59 SEC16A FAM111A SELENON ENPP1 ENDOD1 TBC1D17 ABCA1 SDHA GPAT4 NME3 STK24 PIGK ABLIM3 PLD3 UNC93B1 PRMT1 ARMCX3 CAVIN1 PSMA3 ABHD10 NAGK USP47 TMEM38B VAMP7 DFFA MAP4K4 MCM3 SRP14 IMMT AGK PSMC1 STARD13 AIP CLPTM1 TECR VARS1 A2M CANX RRAS CBX5 PTPN14 PPP4C PON2 PSMC5 GPX8 PCYOX1 DTX3L MT-ATP8 ZDHHC17 SCN9A PSME3 SSR3 PBXIP1 YPEL5 ANXA5 CCNE1 SLC27A3 E2F4 PTPN1 SACM1L KIRREL1 STX7 PLXNB2 DNAJB4 RBL2 CDK2 AKAP8L DARS1 CNOT12 MAGED1 LAMC1 PPM1A TRHDE DDOST MT-CO2 LAPTM4A ELOC IFNGR1 VAT1 MTCL2 GBF1 RPL13A ADCY6 DNAJB9 CDKAL1 KIF23 PNN CALCOCO2 SP100 COL6A1 RCN3 COPE ACSL4 NHERF2 S100A6 SPTLC2 DNAJB12 WRNIP1 CSPP1 PTTG1IP CSPG4 EFEMP2 ATP5PF IKBIP LIFR KPNA4 KIAA2013 NAT14 NISCH COX20 CTNNA1 LAMA3 MPV17L2 LEMD3 WWOX ABHD12 CDS2 FTH1 EP300 RP2 EIF4G1 SLC38A2 TMX1 SEC11A PSMD11 RNF170 SGCB NDE1 ESYT1 VPS13C CNOT1 MTCL1 MAP3K11 RNF149 ATP13A3 SERBP1 CDIPT PCLO SUSD6 UPF1 PLXDC2 HSD17B4 LPAR1 ATP9A ERLIN1 PSME1 RPS6KA3 LGALS3BP SRR NDFIP1 TGFB1I1 NDEL1 ATP2A2 S100A10 TRPA1 DDX24 FZD7 CDCP1 PML MLEC CRIP2 ABCB6 UBE3A ERLIN2 ABCC1 PLIN3 SMCHD1 PPP6R1 OSMR FN1 TM9SF1 RMDN3 TM9SF2 MXRA8 LDAF1 TIMM13 PDIA4 NOTCH2 FZD2 MAVS BSG TMEM35A RPL34 FASN YME1L1 RRAS2 YWHAH THADA MAP2K3 BDKRB2 EPRS1 SAYSD1 DERL2 SQOR ASPH CCNA2 UACA SNX27 SLIRP RAP1A SLC35E1 GLIPR1 ACOT9 VKORC1 PGRMC1 PNPLA6 TXNIP IFITM3 PSMA7 ERGIC1 EGFR SVIL CGRRF1 GAS6 HP1BP3 GNPTG LRPPRC RPL3 MEGF8 SCCPDH AMFR BAG6 CD248 SCAMP2 THEM6 GCN1 SLFN11 MAP3K20 COA7 LOX UBE2A SH3BP4 NCEH1 EMC2 TMEM245 TMX2 LAMP1 GPC1 IARS1 CERS2 RTN4 CCDC6 DPP9 RHOT2 IGF2BP3 CCT6B SCO2 SEMA4F TAF6 P4HA3 CCT6A COPG1 LAYN RNF167 CEPT1 SNX19 DNAJC7 SLC35F5 P4HA2 E2F1 IPO5 MICAL2 IGF2BP1 ACLY TRPV2 TMEM184C PSMC2 SFXN3 EDEM3 DLG1 SNX9 EPN1 NPEPPS SURF4 SEC63 TMEM259 FUBP3 SRP9 TAOK3 HSDL2 MRGPRF GGCX TMEM179B WWC2 RAB32 CSRP2 PIP4K2B CSNK2B EHD2 PSMC3 FKBP1A PPM1B TIMM8A TMEM109 KLHL25 HSPA4L CKAP5 XPO1 ROBO1 NOTCH3 HSDL1 FAT1 GREM1 ATL3 RNF138 GALNT6 MGARP VWA8 SARAF CNN3 CDC50A UGGT2 CALR RBM25 SLC27A1 PRDX3 SCD SLC25A1 PTPRK FHL2 SNX3 SEC22B CD47 TP53I11 LNPK VPS26B ABL1 OCIAD1 PLOD1 TMEM200A CD44 PITPNM3 PDGFRB PTGS1 ABCD3 SRPK2 TRIO MTMR3 ACSL3 PPP6R3 LRP10 ADAM9 GGT7 FKBP8 CHPF2 RPN2 TNFSF4 ITFG1 YIPF3 STIM1 EI24 NCKAP5L TRIM65 SCAMP4 ANO6 STRN4 TRPV4 CHCHD3 GLG1 PVR SEC62 MRPS22 EFCAB5 TAF4 PHLDB2 ITGB1 JAK1 TMEM59 COPB2 NAV1 SLC9D1 CARD10 JCAD SGCD RIN1 NCOA2 RNF220 TAB1 WWP1 LPGAT1 RPL21 KDELR3 CAVIN3 ITGA3 SLC7A5 SCAMP3 PFKM PSMB2 UBIAD1 TMEM175 BAG2 RAB34 MYH2 ATP5MG ENG HELZ COXFA4 POP1 ATP5MK SNTB2 IL6ST GLB1 TNPO1 TFDP2 ABCA13 TMEM165 EMD MOGS PDZRN3 VAPB UTRN PCNA BAG1 COL6A3 VPS26A CCT3 FARP1 GNB1 HACD3 TMEM120A FBN1 TMEM43 MXRA7 GPAA1 FAR1 PGAM5 BET1 SLC15A4 USP7 ZRANB2 BICC1 IGF2BP2 DHCR24 CHPF EVA1A TBC1D15 MCM5 CD2BP2 NIPSNAP1 LDLR ISG15 TMEM33 COMT RB1 HM13 HSPB6 SDHB LRP12 RPL35 ATRN RNF5 YIF1B ANXA6 SLAIN2 TAF6L SFRP1 S100A13 ITPRID2 SND1 SGPL1 TRAFD1 ERGIC3 SLC5A3 HMOX2 PEX14 BAX PSMG1 PFDN1 PIGG TRIOBP EVA1B SPTLC1 PUSL1 WWP2 BTF3 CNN2 AP2B1 PPP6R2 EMILIN1 PSME3IP1 PDLIM4 ADGRG1 CPT1A MAP4 RBPMS ABHD16A KIF1B STX12 STX4 PIGS PFDN2 STAU1 CDKN1A FARSA P4HA1 PSMB3 KHDRBS1 SETX GARIN5B RACGAP1 NACA SNX17 DNAJB6 PSMB6 DHRS7 ERC1 STOM LMOD1 ATAD3A SEC61B AUP1 PSMB5 MLF2 TMPPE TFRC SLC27A4 EEF1B2 STX10 YIPF4 PPFIA1 TP53 IFIT3 PLEKHA5 FAM8A1 KMT2C ATP5PD ERP44 OGA CAP1 PDCD6IP PI4K2A TMEM161A PDLIM7 DNAJC11 MTHFD1L STRIP1 ARHGDIA DNAJB1 APOB MFGE8 IGF2R CHCHD4 GALNT5 SPNS1 RFTN1 RBMS2 TUBGCP6 RBL1 MICOS13 NUP153 SLC38A10 TMEM87B CNBP STT3B SLC25A22 HSPA4 HSD17B2 PIGT PAF1 QSOX1 HDGFL2 SSR4 CARMIL3 MANF SCARB2 PPP1R18 USO1 TRIM38 TTC13 PSMB9 NPLOC4 BAK1 DDX6 TCP11L1 SHC1 KCTD12 ATP1A1 GFPT1 SLC25A11 ATP11C ATP5PB

Column: NIHMS383718-supplement-12.xlsx-Restricted_Virhost-HGNC_Symbol
Caption: dataset significantly overlaps with these candidate cancer genes (P < 0.0001) (Fig. 4b and **Supplementary Table 10**)
Genes (895): CCT5 CEP57L1 DMRT3 P4HA3 CCPG1 USP2 ANXA5 UBASH3B CYCS MFGE8 KIRREL1 AKAP12 SLC15A4 TGFBI RRBP1 TOLLIP PRKAR1A SCNM1 PDGFRB RELA CALCOCO2 ZYX ATP5F1C NDFIP1 JUN DNAJA3 STX12 MEOX2 USH1C CAV1 OBI1 ATP2B4 ZNF410 PSMB1 CA8 CAVIN3 NFU1 ROPN1 IGF2R TAP2 CCDC33 GMCL1 PRMT1 BCAS2 SYT16 CCT6A COPB2 SLC3A2 FADS2 PDCD6IP PPM1B ABCD3 STT3B ZW10 NAALADL2 RFTN1 GYS1 TECR ACSL4 SFN PSMA6 ATP5PO CLK2 MAVS SLC2A1 GABPB1 GPX8 ESRRG FAM124A PLOD1 BAG2 IGF2BP3 PITPNM3 PEX14 NAGK SGTA ENPP1 GALNT5 ZGPAT SNX17 ZC2HC1C RHOT1 TRHDE C1orf94 TAF9 SCCPDH ABCF1 ATP2C1 FRMPD4 BAG3 GGT7 JAK1 PATZ1 TNFRSF10B INO80B ALG5 CLEC7A USP7 L3MBTL3 VPS35 RELB TFIP11 AIFM1 RUNX1 FHL2 ATF3 CIRSR KLHL12 BANP KASH5 ETV4 EGR1 ITGB1 DOCK11 KLF7 CDKN1A FAT1 RBM4 FAM8A1 USP47 AP2A2 RASD1 PCDH18 TAF4 RRAS2 ERLIN1 DNAJB1 DNAJB6 UBQLN1 PBXIP1 SORT1 BCL2L13 CTSA ICAM1 KPNA4 MID2 PRAF2 LENG1 ATAD1 CBX5 TMEM35A CDC23 ATP11C SH3BP4 FOS ERLIN2 E2F2 RPL35 TFCP2 CEP126 CBY2 BSG EGR2 IFRD2 CNP POLR1C SNX3 UPF1 SENP2 THRA STRN3 PEF1 GEM STAT2 ATP5MK TMX3 PSMB3 CLPTM1 E2F6 GNPTAB TFRC DHCR24 RSRC2 MTMR3 TFAP2C BAX TEAD2 TFAP2A BEND7 S100A13 SIAH1 NTAQ1 NATD1 LRRC59 PREB RBL2 LEF1 RCN2 NFYA PPFIA1 CTNNA1 PIGK HDAC7 CCNDBP1 DNAJB5 PSMA3 KDSR PSMD13 PRDM1 CAVIN1 ZMYND10 EHD2 PSMD14 NFYB PPP1R16B GATA6 ERLEC1 EGFR RBPJ TBC1D19 PARVG LAMP1 PPP6R3 IL6ST TCHP PDLIM5 SCFD1 CAND1 MYBL1 ADGRA2 GLYCTK SNTB2 ITM2C GJA1 SLC35E1 SGPL1 LMO2 RUVBL2 EEF1B2 HSD17B14 CNTNAP1 HSD17B4 HSPB6 ZBTB25 BAG5 SRPRA LRP12 TLE5 MAP4 CTTNBP2NL OTX1 MPZL1 MICAL2 TTC12 FKBP8 BIK PPP1R13B LAS1L LMO3 L3MBTL2 ESYT2 CSPG4 PSMA5 ADAM10 LRPPRC KRTAP13-1 EHF ITFG1 RHOT2 CD44 CCDC198 ETS1 PSME1 PSME4 IHO1 POGZ HGS MLST8 PKD2 LEMD3 PRKAA1 SRPK2 GCN1 ROBO1 DNAJA1 GNS PSMC4 WLS PSMD12 SLC38A10 RPN2 DNAJC11 RETREG3 HBP1 NCOA2 SMC5 NSMCE2 UBE3A GADD45GIP1 PSME3 DPM1 GBF1 LYPLAL1 KIAA2013 MAX KPNB1 KHDRBS1 PSMC6 ATP5PD PHLDB2 AXL NHERF2 ZRANB2 IMPA1 ERGIC1 PRKAA2 SEPTIN9 CAPN1 WFS1 GPRC5B SRPK1 TGFB1I1 BACH1 TM9SF1 AP2B1 SPARC SEC22B RAB5C TFDP2 TFAP4 EXOC5 ZNF281 BCL6 CHRM2 HDLBP TRAF1 MYOF TMEM59 ABCC1 REL ATL3 MAML1 PSMB8 HSPA4L CLU FOSL1 MED1 HM13 DDX24 FZD6 POLR3GL TNPO1 GNPTG RAP1A IKBIP ATAD3A SFI1 FAF2 MOGS PAK2 ADAM9 PSMB5 UBE2I YJU2 SLC12A4 CRIM1 KPNA6 TBXAS1 TMEM87A GPD2 HPCAL4 GOLGA2 MAFF SGCB TMEM120A LOX ITPRID2 ECE1 E2F4 SARS2 ZNF250 TRAF4 USP9X CDK4 MRPL12 ELF1 NEDD4 CDCP1 CDS2 HACD3 CGRRF1 SLAIN2 DARS1 ZER1 ESYT1 PIN4 TBC1D15 IRF1 AP3B1 PSMD11 TMEM126A PPP2R1A SMC6 PGAM5 SMAD3 STT3A ACSL3 USF1 TM9SF3 VARS1 ZNF207 ZNF408 TP53 ISCU WWOX ELF4 PGRMC1 LNX1 SIK1 RPS6KA3 MKRN3 ZHX2 POP7 PARP9 AKAP8L RB1 ABCD1 ENDOD1 AAK1 PSMA7 WRNIP1 NACA PTPRK PAK4 SFXN3 SDCBP PSMC3 TIMM50 FASN RCAN1 FATE1 SPNS1 PDLIM4 IGF2BP2 APOB YIPF3 ACBD3 DIP2B FOSL2 CTBP2 NRF1 TNS3 PSMD1 KPNA2 KCMF1 CEP170 RFC5 NOXA1 RAB3IP ABCB7 MAGED1 PI4K2A DYNC1H1 MORN3 YME1L1 LRRC8A SVIL TSR2 COL6A3 COIL DAXX AP2M1 TMEM33 SH3GLB2 VTA1 MXRA8 KANK2 MBOAT7 DNAJB4 BCKDK NCEH1 WDR5 RNF220 RPL3 NUTM1 CCT3 APOE TEAD4 TAP1 ABCA1 AHCYL1 ERG SEC61B PPM1G ATP2A2 SEC11A MAZ EP300 BMAL1 RPL13A NDC80 SLC44A2 MAP4K4 TP73 CCNE1 MRPL53 PSMC2 MDFI DVL2 VPS11 TMPO TGFBR2 PTPN21 NFE2L2 ARHGDIA STUB1 TBC1D7 ELK3 SLC39A6 LRP10 TSPYL1 POU2F2 CEBPB ITCH PSMA1 AMOTL2 PBK POLM DPP9 STAU1 SSR4 SRP19 OLA1 ENY2 MFAP1 PIGO PRIM2 MAGED2 PNPLA6 BYSL PLPP6 ERC1 STAT1 ARL1 ATXN2 CDK2 GFPT1 NECAB2 NFKB1 STAMBPL1 EXPH5 PHB2 GLB1 RAB32 AFG3L2 TBC1D17 PCNA CANX NAT14 RPS13 HCCS NFIB PLEKHA5 RPS27L LDLR CXCL13 TPP1 LMOD1 OCIAD1 PTDSS2 CREBL2 C1D UTRN SP3 STRN4 TIMM13 FBXL18 MLEC HMOX2 RPS24 XPO1 VPS39 MMP14 MBIP DDOST PSMD4 SRPRB SNX19 SPPL2B PIGT FOXK1 PTPN14 STOML2 NOTCH2 SURF4 MAP2K3 MRPL43 RBL1 PDIA3 CAPZB MRC2 PTPN1 DNAJC7 TRIM32 RPL9 MYOZ1 CRYBG3 TAF6 FAM161A DNAJB2 RMDN3 NUP50 RING1 ZBTB35 GRAMD1A TAX1BP1 VPS26A ASPH TMEM158 FNDC3B CATSPER1 GALNT1 SCLT1 MARCO ABHD12 LGALS3BP EMD RNH1 KPNA3 GLYR1 MTUS2 P4HA2 CREB5 SLC16A3 COPB1 PIP4P2 NCOA3 ATP13A3 SLC27A4 CDC20 PSMB10 RAB18 CCDC14 CREBBP PRDX3 ATP13A1 SDCBP2 ITGB3 RNF126 CEP70 HSPA4 ZBTB16 STOM STAT5A TOR1AIP2 PLXNB2 COPG2 GAS6 MTCH2 SIDT2 CTCF NEDD4L MED4 NDUFS1 PSMF1 TRAFD1 ABCC4 SHTN1 RARA INCA1 EPRS1 PRKAB2 E2F1 UBAC2 EMILIN1 FAM111A CCHCR1 KDM1A SEC63 EPHB2 ISG15 SGCD NFIA TMEM165 NOTCH3 MAP3K11 ANO6 VWA8 NDE1 AKAP10 NEFL TRPT1 SCYL1 RACGAP1 AGK HES1 IP6K2 AP2A1 KHDRBS2 TRPV2 RAB34 ERP44 FZD2 COPE TAF6L LZTS2 DTX3L C14orf93 ZBTB14 IWS1 TBL2 HOMER3 QSOX1 FLI1 PPM1A PON2 MRPS6 MYBL2 PLD3 DOCK9 NR5A2 HSPBP1 TMEM87B SRRM2 RTN4 IMMT PCYOX1 UBR4 PHC2 ZC3H18 PARD6B SLC25A1 STAT3 SEC16A CHPF PSMB4 LMO7 P4HA1 SIPA1L2 SP4 SLC12A8 RANBP2 LNPK RIMS3 IGF2BP1 ZNF219 RORA P4HB PAF1 CAPN2 RRAS NSMCE4A WWP2 RINT1 IPO5 PDLIM7 PDXDC1 JUNB PSMB2 S100A6 PFKP TRPM4 TSTD2 HSD17B12 CAP2 C1orf50 TFDP1 NFKBID PDIA4 MIPOL1 GLRB PSMB6 CRX ATP2B1 CREB3L1 TMEM43 TMX2 TRIM38 UGGT2 MCRIP1 SOX11 FAM50B MCM3 MYB CCNA2 EAF1 E2F3 EXOC8 NSD1 SP1 GGCX ATRX CD160 PNMA1 PDE4DIP SMCO1 JAKMIP2 SLC4A2 E2F5 CCDC120 USHBP1 CREB3 F2R BAK1 BIN3 PIGS GABPB2 CDKAL1 MAP7D1 STRIP1 ATP1A1 SAP30BP GATAD2B NDEL1 TOR4A UACA NUMBL ENG CAPN3 FUBP3 KIF23 RABL3 BCL10 CPT1A DDX55 EFEMP2 TIMM8A PIGU PSMA4 IKZF3 ANKRD13A PSMD7 GTPBP10 TMEM214 RBMS2 PGRMC2 TACC1 TRIM27 FAM216A CLCN7 MYC LNX2 CTNND1 CA1 PSMD3 CNBP SCN9A SLC27A1 UBL4A PJA2 PSMD6 CEP76 FBXW7 HP1BP3 TRPA1 COMT MGST1 GPRASP2 OPTN ATP9A NFKB2 SPAG5 SLC1A5 EPN1 HDAC4 SQOR SPTLC1 SSX2IP STAT4 PSMC5 RBPMS PSMA2 S100A16 COPA DEUP1 MCM7 SDF4 TIMCC UVSSA TRAM1 POLE4 CSRP2 AMFR CTSB GPAT4 GPAA1 NFE2L3 STRN SP100 CD248 DNAJC16 GSTA4 CARD9 PTK7 CCNG2 SEC62 ANXA6 ATP5PF FARS2 TMEM259 UBR5 CCND3 ACLY SPATS2L DDX6

Column: NIHMS383718-supplement-12.xlsx-Transposon_candidates_TC-HGNC_Symbol
Caption: dataset significantly overlaps with these candidate cancer genes (P < 0.0001) (Fig. 4b and **Supplementary Table 10**)
Genes (1350): ARHGAP5 ZFX NFE2L2 NYAP1 SON ELAVL1 ACVR2A DCAF5 EPB41L3 EP300 SLTM BSPRY LAPTM4A PDGFA CAND1 ZRANB1 TNPO1 HNRNPUL1 ARHGAP21 GPR149 PGM2L1 CTDP1 EEF1A1 PPM1G ZFAND6 LRCH1 MTMR11 KIF1B PAK2 UBR3 UBE2G2 PIK3C2A PPP2R2A MIER1 N4BP2L2 MAGI3 RLBP1 HERC4 PAWR FARP1 REEP3 CS SMAD1 CSDE1 PC NCOR1 IP6K2 DACH1 GNAI3 CTNNA1 SPPL3 SNX5 ARL8B NUDT3 ECPAS EDC3 DLD BCL2L13 FOXP4 PLCH1 HBS1L TACC2 DPYD TNPO3 MAPK10 PIGL KANSL1 PAN3 CXXC5 CHMP4B TRIM44 UHRF2 PICALM RIPK1 ABCD3 SPINT2 ARF1 GSAP ZMIZ1 FAM241A CTNND1 CSNK1A1 RPS27 RALGAPA2 KCTD20 SIK3 LUC7L3 AP1AR STAG1 MUL1 SRSF11 NEMF PKP4 FADS2 WDR82 AAK1 JMY SPRED2 EDEM2 ARID5B THSD7A ADNP CCNY CSNK2A1 RAB6A LRRC8D DEPDC1B LRRK1 PDE4DIP UBR4 R3HDM2 RBM33 ITGA6 PRRC2B STAT3 CD44 ADGRG2 CAPZA2 RB1 ELAC1 CDKAL1 TSPAN14 MAP3K1 ARHGEF38 MED13L BAIAP2L1 CNTN5 NPTN SIK2 ATP1A1 TRIM33 MAPK8 GATAD2B ADGRA3 ZBTB11 PHF20L1 USP6NL ESYT2 LINGO2 DOT1L SRC ZNF292 EPHB2 LCORL SMURF2 SCML4 MINK1 YTHDC1 SNX13 ASIP FGF10 PAPSS1 ORC4 STRA6 RLIM DENND4C DERL1 PATJ WDR74 SACK1B PPM1B FOXN3 ELF1 APPBP2 GGNBP2 MBD2 TRAK1 ERGIC1 PRKCA JAM2 GPBP1 TXNDC11 FLRT2 ABI1 BRD8 ATP5MC1 SP3 MAST2 DSTN CRKL HOMER2 PPP6R3 UBR5 CYSTM1 MBTPS1 TBL1X PEX14 MRTFB NT5C2 KHDRBS1 POLI SSU72 KIF5B KMT5B RAC1 ZCCHC7 VOPP1 RASEF ATF2 SPATA13 ACTN1 TMBIM6 SLC9A1 NR1I2 PDS5A ATF7 NR2C2 EPHA6 MYH9 ERBIN DGCR8 POGZ ADIPOR2 ITGB1 ALCAM NONO GDI2 GRAMD2A MAPK1IP1L CDC14A MAN1A2 SMARCA5 IL1RAPL1 SLC71A1 OSBPL8 ZMYM5 GRM7 RPRD1B EIF4E3 LGALS4 SPAG9 C16orf54 ADAP1 NDEL1 MID1 GALNTL6 HSD17B12 IER3 BBX GGACT IRF2BP2 PPTC7 CEPT1 MTX2 TIAL1 HIPK3 SRRM2 PRRC2A BTRC USP7 CCAR1 PSPC1 DNAJC1 XPO1 BLMH FIP1L1 DYRK1A ARL6IP5 ATF7IP KHDC4 NOTCH1 RNF43 SCMH1 ATP13A3 EGFR EPC1 MOB3C DENND2B FXR1 SOCS5 GRB2 PTPN2 FBXO11 CNOT1 PTPRF CCNL1 NCOR2 RAI1 HNRNPM CTNNA3 MICAL2 SMAD2 QKI ITGB8 RAP1A NRIP1 RBBP6 PPFIBP2 ANKRD17 NEU1 TRA2B AFF4 EIF3H HOOK1 ZER1 LARP1 NEGR1 BCLAF1 NAA15 DYNC2LI1 UBE2K SH2D4A COPS2 PHF12 MACF1 PBRM1 FAM91A1 STARD13 KLHL7 TPCN2 HIRA ARID4B EXOC2 MEIS1 FBXL17 CCT3 FCHSD2 MGAT3 LRRFIP2 CNOT6L MAP3K14 GNB1 BRAF CLOCK TCF3 PDCD6IP TONSL GBF1 ANKHD1 USP24 FOXK1 ZMYM2 DAG1 B4GALNT2 ZBTB1 APOBEC3B CYRIB ERG CLPX VWF PCBP2 KAT7 SYS1 PTPRJ CARMIL1 PTPRK NSD3 STYK1 PPP3CB MAML3 SLC35B3 GNA13 AP1G1 KRT19 KIAA0232 MCU ZC3H4 USP10 UTRN TNRC6B CCNK CHD2 TCF7 HOOK3 KRAS GAB1 MYO1D EIF4E LARP4B THRAP3 PAFAH1B1 SLC25A25 PIP5K1B EML4 USP47 ASXL2 XRN2 PRKCI TNRC6A UBE2N SREBF2 MLLT3 CBX1 SUPT16H CREBBP UTY WASL PLEKHA7 TCF7L2 ZC3H7A PPP2CA ZNF644 SBNO2 RBFOX2 LUZP1 PLEKHA5 BRD1 BTAF1 TM9SF3 SERP2 SRRM1 ANAPC15 RHOQ IFITM10 BPTF RBPMS CNOT6 MED1 HNRNPA1 UBQLN1 PXK MARCHF6 THADA SENP2 ANO6 KLF3 KPNB1 TBCC SMARCA4 CDK13 PRDM2 ABL1 NUP62 G3BP1 RPRD2 ITPK1 GAN GNA14 CNBP CNOT2 EP400 DCBLD1 GTF2F2 DDX42 KLHDC2 DEPDC5 BTBD3 OXA1L PLS3 PITHD1 RABEP1 GPC5 KCNQ1 ZNHIT1 CABLES2 SH3RF1 OAT LRRK2 MISP MAGI2 TNRC18 EPB41L1 KPNA4 TFRC APC CACNA1D PLEKHA1 USP25 RNF121 CUL2 CSNK1D PTPN13 TOX3 ZMIZ2 SGMS1 GAPVD1 SMARCAD1 PUM1 RBM4 APP OSBPL3 MAP3K20 UBAC2 PRDM5 ZDHHC9 ARHGEF28 FCHO2 NDUFS4 RREB1 ADD1 SPTB CHKA FUBP3 NCOA5 UBN2 TLK1 CERS6 AGPS RBM6 TLE6 MYO1E PROM1 KDM4C GRK6 ZNRF2 SLK BIRC6 ZFR CASK CDYL ATP8B1 DCDC2 SUCO SLC49A4 NRXN1 NSD1 KIF13B ARIH1 ACTN4 NFIB NFIA SHB FOXO1 CDC27 ASH1L NBAS NIPAL2 ADK STRN3 BCL11B ZNF638 POR XPO7 CHORDC1 SND1 TBC1D8B RASL11A ARFGEF3 ESRP1 DNAJC24 AMBRA1 EIF4B APLP2 AHCYL1 EPS8 DNAJB6 PLXNB2 CLCN7 LUC7L FUS TSC22D2 GATAD2A FNBP4 GPAT4 WWC1 C6orf62 RYBP PDCD4 PTPRG PAMR1 NUFIP2 DNAJC7 H6PD TAOK3 MOB1A AUH EPO ERI3 SYK PPP2R5E NFX1 TRIT1 SH3GL1 CYP27B1 ZDHHC21 HNF4A PHF14 U2AF2 RAB1A ASXL1 JARID2 LNX1 AGBL4 SMARCC2 LGR5 UBE2H NFATC3 INTS6 RNF111 GATA4 STPG2 OLFM3 DNAJC5 EIF3A SYNJ2 DHX32 PPP4R3A PSME4 SPECC1 BTBD7 SETD2 MED13 EWSR1 SLMAP RALGAPB PIK3R1 PCNP HGS MON2 VEZF1 FAT1 PCF11 TAB3 GRHL2 CFTR TUBB4B TPD52 RHOJ RABGEF1 SETDB1 CYB5B BRD3 RDX FGFR2 TCERG1 MAP3K2 RMND1 YWHAQ FEM1C CDK17 UPRT MAP7 RAB10 LAMP2 WDR33 NUP98 BNIP2 MARK3 NAA50 GSN LLGL2 ARMC7 TNS3 MRTFA PPP1CB USP9X CDK16 CEBPE NECTIN3 HUWE1 PARD6G TRPC4AP CSMD3 DYNC1I2 FARSA ITCH CLU SEC22A KCMF1 TSHZ3 RSPO2 MECP2 OPCML RICTOR KPNA3 VPS13D MMS19 ZNF148 RNF38 CBX3 NSMCE2 ORC5 TAF4 MYCL MRPL48 MPRIP SYNCRIP MED27 CPSF6 ATL2 DCP1A KRCC1 CGNL1 ASCC3 RBM27 MATR3 RNF11 ZMYND8 ZNF397 ZGRF1 NEK6 PTP4A2 RBM25 PTPRD FBXL4 NR3C1 FBXW7 RAF1 MAPK1 STT3B PRSS48 SLC45A4 DAPK2 ATP2B1 GRID2 PLEKHG3 UBE2L3 GALNT2 CSNK1G3 FOXJ3 PIR SERINC3 NRG3 ZFP62 CBLB ZNF532 SHROOM2 SBNO1 KDM5C LDAH TUBA1B LASP1 MME LYN ACVR1B ACOT9 DMTF1 NOP2 FNDC3A MSI2 TAB2 HNF1B STK24 RANGAP1 BCAP31 IMMP2L CRACR2A RAPGEF1 CDH17 ARHGEF12 PHACTR4 EPC2 DPM1 PIP GNAQ ZNF212 RTN4 MYO5A CLTC FAM120A RBM39 BMPR1B SSBP3 NNT RALY MEX3C DNAAF9 SFI1 PPP1R12A ANO1 CTDSPL2 MLLT10 FAF1 MAP2K4 SAMD4A MAN2A1 CHD9 SI CALM1 ARID2 PARD3 STEEP1 ARHGAP35 EIF4A2 RSF1 NEDD4 EIF2S2 AFTPH PDLIM1 RAB14 IL1RAPL2 FKBP4 MAPK14 PSMC6 RERE USP15 KITLG TPM1 CEP85 DNAH10 TCTN2 ITGA9 FRYL SNRNP70 TBC1D15 CIAO2B ZDHHC13 TMEM135 LHFPL4 FZD3 FNIP1 SOX6 SLC12A8 RANBP10 LMO7 MARCHF7 SKIL EPCAM TEC PPP4R2 MAVS MYLK4 TGFBR2 KIF13A ENTPD7 KDM5A CMIP LEF1 FUT8 FBXW11 OTOA HNRNPC TMPRSS2 MIDEAS AKAP13 COBLL1 PTBP3 PAPOLA LDLRAD4 HSD3B7 YWHAB PALS1 HAPSTR1 LGR4 MACROD2 MDP1 CERS5 LRP6 ATXN7 MICALL2 RRP1B CREB3L2 SPNS3 WTAP NECTIN2 DLG2 LARP4 NLGN1 LSM14A SMAD3 NPEPPS FGD6 DDI2 IPO7 ZC3H14 PDE4D DHX15 GALNT7 PABPC1 TMPO CAPRIN1 TNRC6C GSK3B CHMP3 LATS1 PELI1 AUTS2 VGLL4 IL4I1 RSRC2 ECE1 ANKRD28 KDM2A PCM1 DOCK1 TOP1 SEC24A TEX11 FKBP8 SCAF8 WAC FNBP1L ACVR1 BMPR1A IP6K1 SPIN1 PPP1R13B YY1 DNMBP EPB41 ZNF207 BRI3 RHPN2 CDK7 PUM2 CELSR1 AOPEP ILRUN UNK SAMTOR SCFD1 CDKL5 BRD4 TAOK1 SLF2 MSL2 STOX2 DIDO1 ANKRD11 SETD5 MOV10 FGFR1OP2 HSPA4 SLC7A6OS NFKB1 PAIP2 SENP6 LIME1 DDHD1 ABLIM1 LRRC41 ATAD2B AFF1 LCOR SRSF10 ARID1A ELF2 LIMA1 ATP10B GPT2 SINHCAF WASF2 SLC66A2 GRK3 DIP2B ITPRID2 NAP1L4 GATA6 SLC12A7 STK39 CCNB3 MYO10 PSMA3 MBNL1 CCSER1 ESRRA RANBP9 OGT UBE2D3 ZNF609 SLC39A9 BMAL1 NHSL3 CPNE3 CDH1 RECQL5 CD2AP WWC2 BCL7B DNAJC8 PRKN TOMM20 GP2 SCAF4 OPA3 LPP KIF2A RALA YTHDF3 TM9SF2 KDM7A TMEM132B TKT ADGRL2 TMC3 ST13 CLIC4 TLK2 GALNT1 CAPN7 LMBRD2 STK40 LIN54 PTBP2 OCIAD1 RLF NCOA4 PPM1A ZZZ3 RPS3A ESCO1 MAD1L1 HNRNPR PTPN11 PDXDC1 PATL1 VDAC1 ARMC8 ARID1B FAM13C FAM193A PARD3B OCLN RBM5 SRFBP1 TCF20 METAP2 FGGY IRF2 KAT6A GRAMD4 CLIP2 EPB41L4B EEF2K ATXN10 EHF AXIN1 EIF3J RBM26 NRF1 MEIS2 KMT2E INO80 ALKBH5 ANXA11 RASA2 MBP CTDSP2 EIF3E TP53 SMOC2 ETS2 RAB2A ZC3H3 PUS10 CMSS1 TEAD1 PRDM16 UBR1 COPG2 GPATCH8 ZNF592 WNK1 MAGT1 CCDC33 RPS6KB1 RIC1 PPARG DCAF10 MCC CTTNBP2NL ARHGEF10L ONECUT2 AGPAT3 ATP5F1B CELF1 ATRX SCRIB CHN2 DLG1 SHANK2 ZFHX3 NF2 DGCR2 ATP6V1C1 NUMB SLC25A23 HMGA2 BAZ2A NCOA3 TRIP11 TMEM164 RTN4RL1 CTTN AP3B1 KMT2C ZFAND3 KDM3B BRWD1 SEMA4B TJP2 ABHD17C SEC24C FNDC3B FAM107B PDE9A NUP58 MECOM RAP1B EMCN ZMYND11 PBX3 CDC40 MTMR3 USP46 CADM2 VTI1A SRP68 TRIM37 YWHAZ ADAM10 NCOA1 ELL2 ADD3 B4GALT6 RBFOX1 VAPA TANC1 RCOR1 SRSF4 PDPK1 MBNL2 NODAL MTUS1 HPCAL1 TUT7 MAP4K3 CNTN4 CHD1 WAPL C6orf132 UBE4B HNRNPF RAP1GAP2 SYPL1 G3BP2 FRS2 YAP1 CASZ1 SLC9A3 ROCK2 SPTBN1 CHD7 SLC12A2 SPRED1 USP3 CDK8 ETF1 LUC7L2 VWCE ITGAM IREB2 TBL1XR1 PIAS3 TNKS2 DMXL1 KLHL2 PKNOX1 WNT11 CUX1 GTF2IRD1 ARHGAP18 MTREX SEC23IP TMEM80 SKI ARNT SLC22A23 ADSS1 UACA SIAH1 FAF2 CAMK2D PAG1 NACC1 TNFAIP8 MACROH2A1 LPAR5 C6orf89 CDK12 IQGAP1 FHIT GMDS DAO CCSER2 PJA2 NDRG3 MSR1 SFPQ PPP1R2 SUSD6 SHROOM3 TAX1BP1 ARFIP1 EHMT1 TBCA NPLOC4 SLC16A10 IQGAP2 PCDH11X NEDD9 ZFP91 PTK2 SYMPK TENT4B CFAP68 SRSF7 NSD2 SMG1 MAP3K3 SIN3A YTHDF2 MAGI1 ACAP2 NHSL1 SF3B3 SEC23A ATP2A2 SMC1B WBP1L NFYC MKLN1 SEC31A ANKS1B TBC1D2 ARCN1 TMED10 AP2B1 AFG2A RRBP1 DDX6 NKAIN2 EVL SH3BGRL2 MOB3B SPEN SFMBT1 AKR1A1 FOXP1 MAMLD1 UBAP2 RAPGEF5 ITPR1 BDP1 JMJD1C TCF12 MLXIP CUL1 ERN1 NOTCH2 NIPBL MGA IGSF3 KDM6A ARGLU1 WIPF2 FUBP1 BCOR EPHB4 NIPSNAP2 MARK2 EIF2B3 KIAA0753 SMAD4 SIPA1L1 ZFPM1 SUZ12 VDR AKAP9 UBE2D2 PPHLN1 TSG101 TNKS RIMKLA TAF15 VDAC2 HECTD1 SLC30A9 UBE2G1 SEC62 LRIG1 RBM47 CHD6 PAK1 CAPZB SNX24 MTDH ZNF326 CSTF3 CDC37 FARS2 FBXW8 AMD1 RSBN1 PPP4R3B XPO6 LEMD3 CD47 PIAS2 NDFIP1 LONRF3 HNRNPD ARHGAP17 MYO5B POGLUT3 ARF4 GOLPH3 ZNRF3 PTEN VPS54 LRBA RASSF3 SEC63 PAIP1 SAP18 MYB ZNF608 TOX YWHAE FBRSL1 RUNX1 ETV6 TRIM2 OTUD7B TRPM7 NR6A1 NUP153 MC1R ADAMTS6 TRAPPC9 CTBP2 CTNNB1 ISG20 MRGPRD LARP1B SERBP1 TMCC1 STXBP5 ELOVL7 ANXA4 KLHDC10 CDC42 UBE3A SETD1A SPTAN1 PHF5A UQCRC2 WNK2 ZNF106 LMOD3 RASA1 BCAR3 NGLY1 JADE3 RALGPS1 EIF4G2 HSPG2 MAEA EXTL3 TOMM70 HADHA AP2A2 PLS1 CLINT1 LAMP1 CNTF ATXN2 DAB2IP MED15 STXBP1
